Paper: PMC5290351
Gene lists read by software from the paper's tables and supplementary files (Rummagene). Names were converted to human gene symbols, whatever the organism studied; row order is not kept.

Column: tp2016224x7.xls-Result_lognormal-Unnamed_0; tp2016224x11.xls-Result_lognormal-Supplementary_Table_9
Caption: Click here for additional data file
Genes (611): AAK1 ABCD3 ABR ACAA1 ACAD9 ACADVL ACLY ACOT13 ACOT9 ACSL6 ACTN1 ACTN2 ACTN4 ACTR10 ACTR1A ADAM22 ADCY5 AFG3L2 AGAP2 AGK AGTPBP1 AIP AJM1 AK1 AKR1C1 ALDH3A2 ALDH6A1 AMPH ANK2 ANK3 ANKFY1 ANKS1B ANXA11 ANXA5 ANXA6 ANXA7 AP2A2 APBB1 APC ARF6 ARFGAP1 ARFGAP2 ARHGAP35 ARHGAP5 ARHGEF7 ARL6IP5 ARMC10 ATAD1 ATAT1 ATG9A ATP1A1 ATP1A2 ATP1A3 ATP1B1 ATP1B2 ATP2A2 ATP2B1 ATP2B2 ATP2B4 ATP5F1A ATP5F1B ATP5F1C ATP5F1D ATP5F1E ATP5ME ATP5MF ATP5MG ATP5PB ATP5PD ATP5PO ATP6AP1 ATP6V1A ATP6V1E1 ATP6V1H ATP9A BAIAP3 BCAN BCKDK BCR BDH1 BRAF BSCL2 BSN C1QBP C2CD2 CA4 CALM1 CAMK2A CAMK2B CAMK2G CAMK4 CAMKK1 CAMKK2 CAND1 CANX CAP1 CAP2 CAPG CAPZA2 CAPZB CASK CASKIN1 CCDC92 CCT3 CD59 CDC42 CDH10 CDH2 CDK18 CDK5RAP3 CDS2 CEP170 CEP170B CHP1 CISD1 CKAP5 CKB CLASP2 CLIP2 CLTB CLTC CLU CLVS2 CMPK1 CNP CNTN1 CNTN2 CNTNAP1 COX7A2 CPNE1 CPT1A CRIP2 CRYAB CS CSDE1 CSNK1D CSNK2A1 CTNNB1 CTNND1 CTNND2 CUL2 CYC1 CYCS DARS2 DBN1 DCLK1 DCLK2 DCTN2 DCTN4 DCXR DDX17 DDX3X DECR1 DIAPH1 DIP2B DLAT DLD DLG3 DLGAP1 DLGAP2 DLST DMTN DMWD DNAJB1 DNAJB2 DNAJB4 DNAJC19 DNM1 DNM1L DNM3 DOCK3 DPYSL4 DRG2 DSTN DTNA DYNC1LI2 DYNLL2 DYNLRB1 ECH1 EEF1A1 EEF2 EFTUD2 EHD3 EIF2B3 EIF2S3 EIF3A EIF3C EIF4G2 ELOB ELOC EMD EPB41L1 EPB41L3 EPRS1 EPS15L1 ERGIC1 ERLIN2 ETF1 EXOC7 EXOG FAM162A FAM171B FARSA FBXO41 FHL1 FKBP3 FLOT1 FLOT2 FXR2 FYN G6PD GABARAPL2 GAD1 GAP43 GCA GET3 GIT1 GJA1 GLUD1 GLUL GNAQ GNB1 GNL1 GOT2 GPD2 GPI GPM6B GPX4 GRIA4 GSK3A GSTM3 GTPBP1 HACD3 HACL2 HADH HADHA HADHB HAGH HAPLN1 HAPLN2 HAPLN4 HBB HBS1L HCN4 HNRNPA2B1 HNRNPR HSD17B4 HSP90B1 HSPA12A HSPA4L HSPA5 HSPA8 HSPA9 HSPB1 HSPD1 HSPE1 HYOU1 ICAM5 IDH2 IDH3B IDH3G IGBP1 IGSF21 IGSF8 IMPDH2 IQSEC1 ITM2B ITPR1 ITSN1 KALRN KARS1 KCNA2 KCNAB2 KCNMA1 KCTD12 KIAA1217 KIF1A KIF21A KRT1 KRT9 LACTB LAMB2 LANCL1 LANCL2 LARS1 LETM1 LGI1 LIN7A LINGO1 LLGL1 LRPPRC LRRC57 LRRC8A MAOA MAP1B MAP1LC3B MAP2 MAP2K2 MAP2K4 MAP6 MAPK10 MAPRE2 MAPRE3 MAPT MARK2 MBP MCCC1 MCCC2 MDH2 MICU3 MOG MPP2 MPRIP MRPS22 MRPS23 MT-ND4 MT-ND5 MTARC2 MTHFD1 MTMR10 MTOR MYO6 NAMPT NAPG NCAM2 NCAN NCLN NDUFA10 NDUFA12 NDUFA13 NDUFA2 NDUFA5 NDUFA6 NDUFA7 NDUFA8 NDUFA9 NDUFB1 NDUFB10 NDUFB11 NDUFB3 NDUFB4 NDUFB5 NDUFB7 NDUFB8 NDUFB9 NDUFC2 NDUFS1 NDUFS2 NDUFS3 NDUFS4 NDUFS5 NDUFS6 NDUFS7 NDUFS8 NDUFV1 NDUFV2 NECAB2 NFS1 NIPSNAP1 NME2 NNT NPM1 NQO1 NSF NTRK2 NTRK3 NUCLEOLIN NUDT4 OGDH OGDHL OMG OPA3 OPALIN OPTN OSTF1 OTUB1 OXSR1 P4HB PACS1 PACSIN1 PAFAH1B3 PALM PALM2AKAP2 PCBP1 PCMT1 PCSK1N PDCD6 PDE1B PDHA2 PDHB PDHX PDIA6 PDK2 PDK3 PDPK1 PDXK PFKFB2 PFKL PFN2 PGAM5 PGK1 PHACTR1 PHB1 PICK1 PIN1 PITPNM1 PKM PLCB1 PLCD3 PLCH1 PLD3 PLP1 PLXNA4 PMP2 PMVK PPFIA2 PPFIA3 PPIA PPIB PPOX PPP1CB PPP1CC PPP2CA PPP2R5D PPP3CA PPP3R1 PRDX1 PRDX3 PRKACB PRKAR1A PRKAR2B PRKCB PRMT5 PSAP PSD3 PTGES2 PTK2B PTPRZ1 RAB11FIP5 RAB33B RAB35 RAB3A RAB5C RALA RAP1GAP RASAL1 RASGRF2 RCN2 RHOA RHOB RHOG RIMS1 RIN1 RPH3A RPL12 RPL13A RPL15 RPL17 RPL18 RPL23A RPL26 RPL3 RPL30 RPL38 RPL5 RPL6 RPL7 RPL8 RPL9 RPN1 RPN2 RPS10 RPS13 RPS18 RPS2 RPS23 RPS25 RPS5 RTL8C RUFY2 RUFY3 RYR2 S100B SAR1A SCAI SCN2A SDHA SEC22B SEC31A SEPTIN11 SEPTIN3 SEPTIN5 SEPTIN7 SEPTIN8 SEPTIN9 SET SF3B1 SFXN1 SFXN3 SGSM1 SH3GL2 SH3GL3 SHANK1 SHANK2 SHANK3 SHC3 SLC17A7 SLC1A2 SLC1A3 SLC1A4 SLC25A1 SLC25A11 SLC25A12 SLC25A13 SLC25A22 SLC25A23 SLC25A27 SLC25A3 SLC25A4 SLC25A6 SLC27A1 SLC30A9 SLC3A2 SLC4A1 SLC4A10 SLC4A4 SLC8A2 SMAP1 SMAP2 SNAP91 SNPH SNRNP200 SNRPD3 SNRPN SNTA1 SNX6 SPART SPTBN1 SPTBN2 SPTBN4 SRC SRCIN1 SRI SRP14 SSBP1 STIM1 STK32C STK39 STOML2 STRAP STT3B STX1B SUB1 SV2A SYN1 SYNGR1 SYNJ1 SYNPO SYP TAGLN3 TBK1 TGFBRAP1 THY1 TIMM50 TKT TLN2 TNPO2 TNR TOMM70 TPI1 TPM1 TPM3 TPPP3 TRIM3 TRIM36 TTLL12 TUBB2A TUBB4B TUSC2 UBB UCHL5 UGP2 UNC13A UQCR10 UQCRC2 UQCRFS1 UQCRH UQCRQ USP10 USP11 USP14 USP5 VAC14 VAMP2 VCAN VCPIP1 VDAC1 VPS11 VPS13C VPS13D VPS16 VPS26B VPS35 VPS39 VPS4A WASF1 WDR11 WDR13 WDR47 WNK2 YARS1

Column: tp2016224x4.xls-Result_lognormal-Unnamed_6
Caption: Click here for additional data file
Genes (2004): AAK1 AARS1 AARS2 AARSD1 AASDHPPT ABAT ABCB8 ABCD3 ABCE1 ABCF1 ABCF3 ABHD10 ABHD11 ABHD12 ABHD14B ABHD6 ABI1 ABI2 ABLIM1 ABLIM2 ABR ACAA1 ACAA2 ACACA ACAD8 ACAD9 ACADSB ACADVL ACAT1 ACAT2 ACBD5 ACLY ACO2 ACOT1 ACOT13 ACOT7 ACOT8 ACOT9 ACSBG1 ACSF3 ACSL3 ACSL6 ACSS1 ACTA1 ACTB ACTG2 ACTN1 ACTN2 ACTN4 ACTR10 ACTR1A ACTR1B ACTR2 ACTR3 ACTR3B ACYP2 ADAM22 ADAM23 ADAP1 ADCY1 ADCY2 ADCY5 ADD1 ADD2 ADD3 ADGRB2 ADGRB3 ADGRL1 ADGRL3 AFDN AFG3L2 AGAP2 AGAP3 AGFG1 AGK AGPAT3 AGPAT4 AGPAT5 AGPS AGTPBP1 AHCY AHCYL1 AHSA1 AIFM1 AIFM3 AIMP1 AIMP2 AIP AJM1 AK1 AK3 AK4 AK5 AKAP10 AKAP12 AKAP5 AKR1A1 AKR1C1 AKT1 ALB ALDH1L1 ALDH3A2 ALDH5A1 ALDH6A1 ALDOA ALDOC ALYREF AMPH ANK2 ANK3 ANKFY1 ANKMY2 ANKS1B ANLN ANXA1 ANXA11 ANXA2 ANXA4 ANXA5 ANXA6 ANXA7 AP1B1 AP1G1 AP1M1 AP2A1 AP2A2 AP2B1 AP2M1 AP2S1 AP3B2 AP3D1 AP3M1 AP3M2 AP3S1 APBB1 APC APOL2 APOO APP APPL1 AQP4 ARAP1 ARC ARCN1 ARF1 ARF4 ARF5 ARF6 ARFGAP1 ARFGAP2 ARFGEF1 ARFGEF2 ARFGEF3 ARHGAP1 ARHGAP21 ARHGAP23 ARHGAP26 ARHGAP32 ARHGAP35 ARHGAP44 ARHGAP5 ARHGDIA ARHGEF11 ARHGEF12 ARHGEF2 ARHGEF7 ARHGEF9 ARL1 ARL15 ARL2 ARL3 ARL6 ARL6IP1 ARL6IP5 ARL8B ARMC10 ARPC1A ARPC2 ARPC3 ARPC4 ARPC5L ASAP1 ASMTL ASNS ASS1 ATAD1 ATAD3A ATAT1 ATCAY ATG2B ATG3 ATG9A ATIC ATL1 ATL2 ATP13A1 ATP1A1 ATP1A2 ATP1A3 ATP1B1 ATP1B2 ATP2A2 ATP2B1 ATP2B2 ATP2B3 ATP2B4 ATP5F1A ATP5F1B ATP5F1C ATP5F1D ATP5F1E ATP5IF1 ATP5ME ATP5MF ATP5MG ATP5MK ATP5PB ATP5PD ATP5PF ATP5PO ATP6AP1 ATP6V0A1 ATP6V0D1 ATP6V1A ATP6V1B2 ATP6V1C1 ATP6V1D ATP6V1E1 ATP6V1F ATP6V1G2 ATP6V1H ATP8A1 ATP9A ATPAF1 ATXN10 AUH AVL9 BAG5 BAG6 BAIAP2 BAIAP3 BANF1 BASP1 BCAN BCAS3 BCKDK BCR BCS1L BDH1 BEGAIN BGN BIN1 BLVRB BPHL BRAF BRINP2 BRK1 BRSK1 BRSK2 BSCL2 BSN C12orf57 C16orf96 C1QBP C2CD2 C2CD2L C2CD4C C2CD5 C3 C6orf136 CA4 CAB39 CACNA1E CACNA2D1 CACNB1 CACNB3 CACNB4 CACNG3 CACNG8 CACYBP CAD CADPS CADPS2 CALM1 CALR CALU CAMK1 CAMK1D CAMK2A CAMK2B CAMK2D CAMK2G CAMK4 CAMKK1 CAMKK2 CAMKV CAMSAP3 CAND1 CAND2 CANX CAP1 CAP2 CAPG CAPN1 CAPN2 CAPN5 CAPNS1 CAPRIN1 CAPZA1 CAPZA2 CAPZB CARNS1 CASK CASKIN1 CAVIN1 CBR1 CCAR2 CCDC136 CCDC6 CCDC92 CCT2 CCT3 CCT4 CCT5 CCT6A CCT7 CCT8 CD47 CD59 CD9 CDC42 CDC42BPB CDH10 CDH13 CDH2 CDK16 CDK18 CDK5 CDK5RAP3 CDS2 CELF2 CELF4 CEND1 CEP170 CEP170B CERS1 CFL1 CHCHD3 CHCHD6 CHDH CHMP2A CHMP4B CHMP6 CHP1 CHUK CISD1 CISD2 CIT CKAP4 CKAP5 CKB CKMT1A CLASP1 CLASP2 CLCN6 CLDN11 CLIP2 CLTA CLTB CLTC CLU CLVS2 CMAS CMPK1 CNDP2 CNKSR2 CNN1 CNNM1 CNOT1 CNP CNR1 CNRIP1 CNTN1 CNTN2 CNTNAP1 CNTNAP2 COASY COG5 COL18A1 COL1A1 COL1A2 COL4A1 COL4A2 COL6A1 COL6A2 COL6A3 COMT COMTD1 COPA COPB1 COPB2 COPG1 COPS2 COPS3 COPS4 COPS5 COQ10B COQ8A CORO1A CORO1C CORO2B CORO7 COX4I1 COX5A COX5B COX6A1 COX6B1 COX6C COX7A2 COX7A2L COX7C COXFA4 CPEB2 CPNE1 CPNE2 CPNE3 CPNE4 CPNE5 CPNE6 CPNE7 CPT1A CRAT CRIP2 CRKL CRMP1 CRYAB CRYM CRYZ CS CSDE1 CSE1L CSNK1A1 CSNK1D CSNK1G3 CSNK2A1 CSNK2A2 CSNK2B CSRP1 CTBP1 CTNNA2 CTNNB1 CTNND1 CTNND2 CTPS1 CTTN CUL2 CUL3 CYB5B CYB5R1 CYB5R3 CYC1 CYCS CYFIP1 CYFIP2 CYLD CYP46A1 CYRIA CYTH3 DAAM2 DAB2IP DAGLA DARS1 DARS2 DBN1 DBNL DBT DCAF4 DCAKD DCLK1 DCLK2 DCTN1 DCTN2 DCTN3 DCTN4 DCXR DDB1 DDHD2 DDOST DDRGK1 DDX1 DDX17 DDX39B DDX3X DDX5 DDX6 DECR1 DEFA3 DGKB DGKG DGKQ DGKZ DGLUCY DHRS7 DHRS7B DHX30 DHX9 DIAPH1 DIP2B DIP2C DIRAS1 DIRAS2 DLAT DLD DLG1 DLG2 DLG3 DLG4 DLGAP1 DLGAP2 DLGAP3 DLGAP4 DLST DMD DMTN DMWD DMXL2 DNAH17 DNAJA1 DNAJA2 DNAJA3 DNAJA4 DNAJB1 DNAJB2 DNAJB4 DNAJB6 DNAJC11 DNAJC13 DNAJC19 DNAJC6 DNM1 DNM1L DNM2 DNM3 DOC2A DOCK3 DOCK4 DOCK9 DPM1 DPP10 DPP6 DPYSL2 DPYSL4 DPYSL5 DRG2 DST DSTN DTNA DTX3 DUSP3 DYNC1H1 DYNC1I1 DYNC1I2 DYNC1LI1 DYNC1LI2 DYNLL2 DYNLRB1 DYNLT3 EARS2 ECH1 ECI2 EDC4 EEF1A1 EEF1A2 EEF1B2 EEF1D EEF1E1 EEF1G EEF2 EFHD2 EFR3B EFTUD2 EGFR EHD1 EHD2 EHD3 EIF2AK2 EIF2B3 EIF2B4 EIF2S1 EIF2S3 EIF3A EIF3B EIF3C EIF3D EIF3E EIF4A1 EIF4A2 EIF4E EIF4G1 EIF4G2 EIF4H EIF5 EIF5A EIPR1 ELAVL4 ELMO1 ELMO2 ELMOD1 ELOB ELOC EMC1 EMC2 EMD ENDOD1 ENO1 ENO2 ENPP6 EPB41L1 EPB41L2 EPB41L3 EPDR1 EPHA4 EPHB6 EPN1 EPRS1 EPS15L1 ERC2 ERGIC1 ERH ERLIN2 ERMN ERP44 ESYT1 ESYT2 ETF1 ETFA EVI5L EXD2 EXOC1 EXOC2 EXOC3 EXOC4 EXOC5 EXOC6 EXOC6B EXOC7 EXOC8 EXOG EZR FAF2 FAHD1 FAM120A FAM131B FAM162A FAM171A1 FAM171A2 FAM171B FAM81A FARP1 FARSA FARSB FASN FASTKD4 FAT3 FBXL15 FBXL16 FBXL18 FBXO2 FBXO41 FBXO7 FECH FGFR1OP2 FGG FH FHL1 FHL2 FIBP FKBP2 FKBP3 FKBP8 FLII FLNA FLOT1 FLOT2 FMNL2 FMR1 FN3K FSCN1 FSD1 FSD1L FTH1 FUS FXR2 FYN G3BP2 G6PD GABARAPL2 GABBR1 GABBR2 GABRA1 GABRB2 GABRB3 GABRG2 GAD1 GAD2 GAK GALK1 GANAB GAP43 GAPDH GAPVD1 GART GAS7 GATD3 GCA GCLM GCN1 GDAP1 GDAP1L1 GDI1 GDPGP1 GET3 GET4 GFAP GFM1 GFOD1 GID8 GIPC1 GIT1 GJA1 GLIPR2 GLRX5 GLS GLUD1 GLUL GNA11 GNA13 GNAI1 GNAI2 GNAO1 GNAQ GNAS GNAZ GNB1 GNB2 GNB5 GNG7 GNL1 GOPC GOT2 GPD2 GPHN GPI GPM6A GPM6B GPSM1 GPX1 GPX4 GRIA1 GRIA2 GRIA3 GRIA4 GRIN1 GRIN2B GRIPAP1 GRK2 GRM1 GRM2 GRM3 GRM5 GRSF1 GSK3A GSK3B GSN GSPT2 GSR GSTK1 GSTM3 GTPBP1 GUCY1A2 GUCY1B1 GUK1 GYS1 H1-0 H1-2 H2AC14 H2AZ2 H2BC14 H2BC21 H3-7 H4C1 HACD3 HACL2 HADH HADHA HADHB HAGH HAPLN1 HAPLN2 HAPLN4 HARS1 HAX1 HBA1 HBB HBS1L HCN4 HDHD2 HDLBP HECTD4 HECW1 HECW2 HEPACAM HGS HINT1 HIP1R HK1 HMGA1 HMGB1 HMOX2 HNRNPA0 HNRNPA1 HNRNPA2B1 HNRNPA3 HNRNPC HNRNPD HNRNPDL HNRNPH1 HNRNPH3 HNRNPK HNRNPL HNRNPM HNRNPR HNRNPU HNRNPUL1 HOMER1 HOMER2 HP1BP3 HPCA HPCAL1 HSD17B10 HSD17B12 HSD17B4 HSD17B8 HSDL1 HSDL2 HSP90AA1 HSP90AB1 HSP90B1 HSPA12A HSPA1A HSPA2 HSPA4L HSPA5 HSPA8 HSPA9 HSPB1 HSPD1 HSPE1 HSPH1 HTRA1 HTT HUWE1 HYOU1 IARS1 IARS2 ICA1 ICAM5 IDH2 IDH3A IDH3B IDH3G IFT25 IFT27 IGBP1 IGSF21 IGSF8 IGSF9B ILF2 ILF3 IMMT IMPDH2 INA INF2 INPP4A IPO5 IPO7 IPO9 IQSEC1 IQSEC2 IST1 ITCH ITM2B ITPKA ITPR1 ITSN1 IVD JUP KALRN KARS1 KAZN KBTBD11 KCNA2 KCNAB2 KCNMA1 KCTD11 KCTD12 KCTD16 KGD4 KHDRBS1 KIAA0513 KIAA1217 KIAA1549 KIAA1549L KIF1A KIF21A KIF2A KIF3A KIF5B KIF5C KIFAP3 KLC1 KLC2 KPNA1 KPNA3 KPNB1 KRAS KRT1 KRT10 KRT14 KRT2 KRT5 KRT9 KYAT3 L1CAM LACTB LAMB2 LAMC1 LANCL1 LANCL2 LARP1 LARS1 LARS2 LASP1 LDHA LDHB LETM1 LGALS1 LGALSL LGI1 LGI3 LIMCH1 LIMK1 LIN7A LIN7B LINGO1 LIPE LLGL1 LMNA LMNB1 LMNB2 LONP1 LPCAT4 LRFN2 LRPAP1 LRPPRC LRRC40 LRRC47 LRRC57 LRRC59 LRRC8A LRSAM1 LUC7L2 LY6H LYRM4 LZTFL1 LZTS1 LZTS3 MACF1 MACROD1 MACROH2A1 MACROH2A2 MADD MAEA MAG MAGED2 MAGI2 MAOA MAOB MAP1A MAP1B MAP1LC3B MAP1S MAP2 MAP2K1 MAP2K2 MAP2K4 MAP2K7 MAP4 MAP4K3 MAP6 MAP6D1 MAPK1 MAPK10 MAPK3 MAPK8IP3 MAPRE2 MAPRE3 MAPT MARCHF5 MARK1 MARK2 MAST1 MAST3 MAT2A MATR3 MBOAT7 MBP MCCC1 MCCC2 MCU MDH2 ME3 MECP2 MFF MFN2 MGST3 MICU3 MIEN1 MINK1 MLC1 MLF2 MMAA MMS19 MMUT MOB2 MOBP MOG MOGS MON2 MPC2 MPP1 MPP2 MPRIP MPV17 MRAS MROH1 MRPL17 MRPL38 MRPL46 MRPS18B MRPS22 MRPS23 MRPS27 MRPS34 MT-ATP8 MT-CO2 MT-ND4 MT-ND5 MTARC2 MTCH1 MTCH2 MTCL3 MTFR1L MTHFD1 MTMR1 MTMR10 MTMR2 MTMR9 MTOR MTX1 MTX2 MTX3 MVP MYADM MYCBP2 MYH10 MYH11 MYH14 MYH9 MYL12A MYL6 MYL6B MYO18A MYO1C MYO1D MYO5A MYO6 MYO9A MYPN NACA NAGK NAMPT NANS NAP1L1 NAP1L4 NAPA NAPB NAPG NARS1 NAXD NBAS NBEA NCALD NCAM2 NCAN NCDN NCK2 NCKAP1 NCKIPSD NCLN NCOA7 NDUFA10 NDUFA11 NDUFA12 NDUFA13 NDUFA2 NDUFA5 NDUFA6 NDUFA7 NDUFA8 NDUFA9 NDUFAB1 NDUFAF4 NDUFAF6 NDUFB1 NDUFB10 NDUFB11 NDUFB3 NDUFB4 NDUFB5 NDUFB6 NDUFB7 NDUFB8 NDUFB9 NDUFC2 NDUFS1 NDUFS2 NDUFS3 NDUFS4 NDUFS5 NDUFS6 NDUFS7 NDUFS8 NDUFV1 NDUFV2 NEBL NECAB1 NECAB2 NEDD4L NEFH NEFL NEFM NEGR1 NF1 NFASC NFS1 NFU1 NGEF NIPSNAP1 NIPSNAP2 NIPSNAP3A NIT1 NLRX1 NME1 NME2 NME3 NMRAL1 NMT1 NNT NOMO2 NOVA2 NPEPPS NPM1 NPTN NPTX1 NQO1 NRBP1 NRBP2 NRGN NRXN1 NSF NSFL1C NTM NTPCR NTRK2 NTRK3 NUCLEOLIN NUDT21 NUDT4 NUDT9 NUMBL OAT OCIAD1 OCIAD2 OCRL OGDH OGDHL OGT OLA1 OLFM1 OMG OPA1 OPA3 OPALIN OPTN OSBPL6 OSBPL8 OSTF1 OTUB1 OXCT1 OXR1 OXSR1 P4HB PA2G4 PABPC1 PABPC1L2A PACS1 PACSIN1 PACSIN3 PADI2 PAFAH1B1 PAFAH1B2 PAFAH1B3 PAICS PAK1 PAK5 PALM PALM2AKAP2 PANK4 PARP1 PBXIP1 PC PCBP1 PCBP2 PCDH1 PCDH9 PCK2 PCLO PCMT1 PCSK1N PDCD6 PDCD6IP PDE1B PDE2A PDE4D PDHA1 PDHB PDHX PDIA3 PDIA6 PDK2 PDK3 PDLIM5 PDP1 PDPK1 PDXK PEA15 PELO PEX11B PEX5L PFDN6 PFKFB2 PFKL PFKM PFKP PFN1 PFN2 PGAM1 PGAM5 PGBD5 PGK1 PGRMC1 PHACTR1 PHB1 PHB2 PHGDH PHPT1 PHYHIP PHYHIPL PI4K2A PI4KA PICK1 PIGS PIGU PIK3C3 PIK3R1 PIK3R4 PIN1 PIP4K2A PIP4K2B PIP4K2C PIP5K1C PISD PITHD1 PITPNC1 PITPNM1 PITPNM2 PITPNM3 PKM PKP4 PLAA PLCB1 PLCD1 PLCD3 PLCH1 PLCL1 PLD3 PLEC PLEKHA1 PLEKHB1 PLP1 PLPBP PLPP3 PLXNA1 PLXNA4 PLXNC1 PLXND1 PMM1 PMP2 PMVK PNPLA6 PNPLA8 PNPT1 POLR2B POMGNT2 POR PPFIA2 PPFIA3 PPFIA4 PPIA PPIB PPM1E PPM1H PPME1 PPOX PPP1CB PPP1CC PPP1R3F PPP1R7 PPP1R9A PPP1R9B PPP2CA PPP2R1A PPP2R2A PPP2R2C PPP2R5B PPP2R5C PPP2R5D PPP2R5E PPP3CA PPP3R1 PPP6C PPP6R2 PPP6R3 PRDX1 PRDX2 PRDX3 PRDX5 PREB PRELP PREP PREX1 PRKAA1 PRKAA2 PRKAB2 PRKACB PRKAG1 PRKAR1A PRKAR1B PRKAR2B PRKCA PRKCB PRKCD PRKCE PRKCG PRKDC PRKRA PRMT5 PRNP PRODH PRPF8 PRPS1 PRPSAP2 PRUNE1 PRUNE2 PRXL2A PRXL2B PSAP PSAT1 PSD PSD3 PSIP1 PSMA5 PSMC1 PSMC2 PSMC3 PSMC4 PSMC5 PSMC6 PSMD1 PSMD11 PSMD12 PSMD13 PSMD14 PSMD2 PSMD3 PSMD4 PSMD5 PSMD6 PSMD7 PSMD8 PSPC1 PTGES2 PTGES3 PTGR3 PTK2 PTK2B PTPA PTPN11 PTPN23 PTPN5 PTPN9 PTPRE PTPRN PTPRN2 PTPRS PTPRZ1 PTRHD1 PURA PURB PXDC1 PXK PYGB PYGM QDPR QKI RAB10 RAB11FIP1 RAB11FIP5 RAB12 RAB14 RAB18 RAB1A RAB21 RAB22A RAB23 RAB2A RAB31 RAB33B RAB35 RAB39B RAB3A RAB3C RAB3GAP1 RAB3GAP2 RAB5C RAB6A RABEP1 RABGAP1 RAC1 RAC3 RACK1 RALA RALGAPA1 RALGAPB RAN RANBP1 RANBP6 RANGAP1 RAP1A RAP1GAP RAP1GAP2 RAP1GDS1 RAP2A RAPGEF2 RAPGEF4 RARS1 RASAL1 RASAL2 RASGRF1 RASGRF2 RASGRP2 RBFOX2 RCN2 RDH11 RDH13 RDH14 REEP2 RELCH RFTN1 RGS6 RGS7 RHBDD2 RHEB RHOA RHOB RHOG RHOT1 RHOT2 RIC8A RIMS1 RIN1 RMDN3 RNH1 ROCK2 ROGDI RPH3A RPL10 RPL10A RPL11 RPL12 RPL13 RPL13A RPL14 RPL15 RPL17 RPL18 RPL18A RPL21 RPL22 RPL23 RPL23A RPL24 RPL26 RPL27 RPL27A RPL28 RPL29 RPL3 RPL30 RPL31 RPL32 RPL34 RPL35 RPL35A RPL36AL RPL37A RPL38 RPL39 RPL4 RPL5 RPL6 RPL7 RPL7A RPL8 RPL9 RPLP0 RPLP1 RPLP2 RPN1 RPN2 RPS10 RPS11 RPS12 RPS13 RPS14 RPS16 RPS18 RPS19 RPS2 RPS20 RPS23 RPS24 RPS25 RPS26 RPS27 RPS28 RPS29 RPS3 RPS3A RPS4X RPS5 RPS6 RPS6KA2 RPS7 RPS8 RPS9 RPSA RPTOR RRAGC RRAS2 RTCA RTCB RTL8C RTN1 RTN3 RTN4 RTRAF RUFY2 RUFY3 RUVBL1 RUVBL2 RYR2 S100A1 S100A13 S100A16 S100A8 S100A9 S100B SACM1L SACS SAMM50 SAR1A SARS2 SBF1 SCAI SCCPDH SCFD1 SCFD2 SCN2A SCRIB SCRN1 SDCBP SDHA SDHB SDR39U1 SEC22B SEC23A SEC24B SEC24C SEC31A SEC61B SEH1L SEPTIN11 SEPTIN3 SEPTIN4 SEPTIN5 SEPTIN6 SEPTIN7 SEPTIN8 SEPTIN9 SESTD1 SET SF3B1 SFN SFPQ SFXN1 SFXN3 SFXN5 SGIP1 SGSM1 SGTA SH2D5 SH3BGRL2 SH3GL2 SH3GL3 SH3GLB1 SH3GLB2 SH3KBP1 SHANK1 SHANK2 SHANK3 SHC3 SHISA7 SHMT2 SHOC2 SHTN1 SIRT3 SIRT5 SKIC2 SKIC3 SKP1 SLC12A2 SLC12A5 SLC12A6 SLC17A7 SLC1A2 SLC1A3 SLC1A4 SLC25A1 SLC25A10 SLC25A11 SLC25A12 SLC25A13 SLC25A22 SLC25A23 SLC25A27 SLC25A3 SLC25A4 SLC25A42 SLC25A46 SLC25A5 SLC25A6 SLC27A1 SLC27A4 SLC2A1 SLC30A9 SLC3A2 SLC4A1 SLC4A10 SLC4A4 SLC8A1 SLC8A2 SLC9A6 SLIRP SLK SMAP1 SMAP2 SMYD3 SNAP25 SNAP29 SNAP91 SNCA SND1 SNPH SNRNP200 SNRPD3 SNRPN SNTA1 SNTB1 SNX1 SNX12 SNX2 SNX24 SNX27 SNX3 SNX30 SNX32 SNX4 SNX6 SNX9 SORBS1 SORBS2 SPARCL1 SPART SPATA2 SPHK2 SPTAN1 SPTB SPTBN1 SPTBN2 SPTBN4 SRC SRCIN1 SRGAP2 SRGAP3 SRI SRP14 SRP72 SRP9 SRR SRSF1 SRSF3 SSBP1 STAT1 STAT3 STAT6 STIM1 STK24 STK32C STK38L STK39 STOM STOML2 STRAP STRN STRN4 STT3B STUB1 STX12 STX18 STX1A STX1B STX7 STXBP1 STXBP3 STXBP5 STXBP6 SUB1 SUCLA2 SUCLG1 SUCLG2 SUGT1 SULT4A1 SUN2 SV2A SV2B SYN1 SYN2 SYN3 SYNCRIP SYNE1 SYNGAP1 SYNGR1 SYNGR3 SYNJ1 SYNPO SYP SYT1 SYT12 SYT2 SYT5 SYT7 TAGLN TAGLN3 TAMM41 TANC2 TARDBP TARS1 TBC1D10B TBC1D15 TBC1D17 TBC1D24 TBC1D9B TBCB TBCD TBK1 TCP1 TCP11L1 TECR TFAM TGFBRAP1 TGM2 THEM6 THNSL1 THY1 TIAM2 TIMM44 TIMM50 TIMM9 TJP1 TJP2 TK2 TKT TLN1 TLN2 TMEM11 TMEM126A TMEM33 TMEM43 TMLHE TMOD2 TMT1A TMX4 TNC TNPO2 TNPO3 TNR TOLLIP TOM1 TOM1L2 TOMM40 TOMM7 TOMM70 TOP2B TPD52 TPD52L2 TPI1 TPM1 TPM3 TPM4 TPP1 TPPP TPPP3 TPR TRAP1 TRAPPC1 TRAPPC10 TRAPPC11 TRAPPC3 TRAPPC5 TRAPPC8 TRAPPC9 TRIM2 TRIM25 TRIM28 TRIM3 TRIM36 TRIM46 TRIM9 TRIO TRIP12 TSC1 TSC2 TSFM TSG101 TSLIG3A TTC7B TTLL12 TUBA1A TUBA1B TUBA4A TUBA8 TUBB TUBB2A TUBB3 TUBB4A TUBB4B TUBB6 TUBB8 TUBG2 TUBGCP2 TUFM TUSC2 TWF2 TXNDC5 TXNL1 TXNRD2 UBA1 UBA6 UBB UBE2N UBE2Q1 UBE3B UBE3C UBL4A UBR4 UBXN6 UCHL1 UCHL5 UFL1 UGP2 UGT8 ULK3 UNC13A UPF1 UQCR10 UQCRB UQCRC1 UQCRC2 UQCRFS1 UQCRH UQCRQ USO1 USP10 USP11 USP14 USP46 USP5 USP7 USP9X VAC14 VAMP2 VAPA VAPB VARS1 VBP1 VCAN VCL VCP VCPIP1 VDAC1 VDAC2 VDAC3 VGF VIM VIPAS39 VPS11 VPS13C VPS13D VPS16 VPS18 VPS25 VPS26A VPS26B VPS29 VPS33A VPS33B VPS35 VPS35L VPS39 VPS41 VPS45 VPS4A VPS4B VPS50 VPS51 VPS52 VPS53 VPS8 VSNL1 VTA1 VWA8 WASF1 WASF3 WASHC4 WASHC5 WASL WDR1 WDR11 WDR13 WDR26 WDR37 WDR47 WDR7 WIPI2 WNK2 XPO1 XRCC5 XRCC6 YARS1 YARS2 YJEFN3 YKT6 YWHAB YWHAE YWHAG YWHAH YWHAQ YWHAZ ZFYVE1 ZNF365 ZW10 ZYG11B

Column: tp2016224x9.xls-Sheet1-Supplementary_Table_7
Caption: Click here for additional data file
Genes (40): ABR ADCY1 AGAP2 CACNA1E CACNB1 CACNG3 CAMK4 CAMKV DAGLA DLGAP3 DLGAP4 EPHA4 FBXO41 GABRB3 GSK3A HTT KALRN KIAA1549 LINGO1 LRFN2 MAST3 NOVA2 PIP4K2B PITPNM2 PITPNM3 PLXNA4 PPP2R2C PTPRN2 RBFOX2 RGS6 SHANK1 SHANK2 SLC8A2 SMAP2 SPTBN2 STIM1 STRAP SYNGAP1 SYNPO UNC13A

Column: tp2016224a.nxml--Protein_name
Caption: in the PSD-enriched samples from the Stanley Foundation Array series. See Figure 2 and **Table 3**  Summary of validation workDNM1DTNANDUFV2SEPT11SSBPGAD67
Genes (5): DNM1 DTNA NDUFV2 SEPTIN11 SSBP1

Column: tp2016224x5.xls-Sheet1-Supplementary_Table_3
Caption: Click here for additional data file
Genes (606): AAK1 ABCD3 ABR ACAA1 ACAD9 ACADVL ACLY ACOT13 ACOT9 ACSL6 ACTN1 ACTN2 ACTN4 ACTR10 ACTR1A ADAM22 ADCY5 AFG3L2 AGAP2 AGK AGTPBP1 AIP AJM1 AK1 AKR1C1 ALDH3A2 ALDH6A1 AMPH ANK2 ANK3 ANKFY1 ANKS1B ANXA11 ANXA5 ANXA6 ANXA7 AP2A2 APBB1 APC ARF6 ARFGAP1 ARFGAP2 ARHGAP35 ARHGAP5 ARHGEF7 ARL6IP5 ARMC10 ATAD1 ATAT1 ATG9A ATP1A1 ATP1A2 ATP1A3 ATP1B1 ATP1B2 ATP2A2 ATP2B1 ATP2B2 ATP2B4 ATP5F1A ATP5F1B ATP5F1C ATP5F1D ATP5F1E ATP5ME ATP5MF ATP5MG ATP5PB ATP5PD ATP5PO ATP6AP1 ATP6V1A ATP6V1E1 ATP6V1H ATP9A BCAN BCKDK BCR BDH1 BRAF BSCL2 BSN C1QBP C2CD2 CA4 CAMK2A CAMK2B CAMK2G CAMK4 CAMKK1 CAMKK2 CAND1 CANX CAP1 CAP2 CAPG CAPZA2 CAPZB CASK CASKIN1 CD59 CDC42 CDH10 CDH2 CDK18 CDK5RAP3 CDS2 CEP170 CEP170B CHP1 CISD1 CKAP5 CKB CLASP2 CLIP2 CLTB CLTC CLU CLVS2 CMPK1 CNP CNTN1 CNTN2 CNTNAP1 COX7A2 CPNE1 CPT1A CRIP2 CRYAB CS CSDE1 CSNK1D CSNK2A1 CTNNB1 CTNND1 CTNND2 CUL2 CYC1 CYCS DARS2 DBN1 DCLK1 DCLK2 DCTN2 DCTN4 DCXR DDX17 DDX3X DECR1 DIAPH1 DIP2B DLAT DLD DLG3 DLGAP1 DLGAP2 DLST DMTN DMWD DNAJB1 DNAJB2 DNAJB4 DNAJC19 DNM1 DNM1L DNM3 DOCK3 DPYSL4 DRG2 DSTN DTNA DYNC1LI2 DYNLL2 DYNLRB1 ECH1 EEF1A1 EEF2 EFTUD2 EHD3 EIF2B3 EIF2S3 EIF3A EIF3C ELOB ELOC EMD EPB41L3 EPRS1 EPS15L1 ERGIC1 ERLIN2 ETF1 EXOC7 EXOG FAM162A FAM171B FARSA FBXO41 FHL1 FKBP3 FLOT1 FLOT2 FLVCR2 FXR2 FYN G6PD GABARAPL2 GAD1 GAP43 GCA GET3 GIT1 GJA1 GLUD1 GLUL GNAQ GNB1 GNL1 GOT2 GPD2 GPI GPM6B GPX4 GRIA4 GSK3A GSTM3 GTPBP1 HACD3 HACL2 HADH HADHA HADHB HAGH HAPLN1 HAPLN2 HAPLN4 HBB HBS1L HCN4 HNRNPA2B1 HNRNPR HSD17B4 HSP90B1 HSPA12A HSPA4L HSPA5 HSPA8 HSPA9 HSPB1 HSPD1 HSPE1 HYOU1 ICAM5 IDH2 IDH3B IDH3G IGBP1 IGSF21 IGSF8 IMPDH2 IQSEC1 ITM2B ITPR1 ITSN1 KALRN KARS1 KCNA2 KCNAB2 KCNMA1 KCTD12 KIAA1217 KIF1A KIF21A KRT1 KRT9 LACTB LAMB2 LANCL1 LANCL2 LARS1 LETM1 LGI1 LIN7A LINGO1 LLGL1 LRPPRC LRRC57 LRRC8A MAOA MAP1B MAP1LC3B MAP2 MAP2K2 MAP2K4 MAP6 MAPK10 MAPRE2 MAPRE3 MAPT MARK2 MBP MCCC1 MCCC2 MDH2 MICU3 MOG MPP2 MPRIP MRPS22 MRPS23 MT-ND4 MT-ND5 MTARC2 MTHFD1 MTMR10 MTOR MYO6 NAMPT NAPG NCAM2 NCAN NCLN NDUFA10 NDUFA12 NDUFA13 NDUFA2 NDUFA5 NDUFA6 NDUFA7 NDUFA8 NDUFA9 NDUFB1 NDUFB10 NDUFB11 NDUFB3 NDUFB4 NDUFB5 NDUFB7 NDUFB8 NDUFB9 NDUFC2 NDUFS1 NDUFS2 NDUFS3 NDUFS4 NDUFS5 NDUFS6 NDUFS7 NDUFS8 NDUFV1 NDUFV2 NECAB2 NFS1 NIPSNAP1 NME2 NNT NPM1 NQO1 NSF NTRK2 NTRK3 NUCLEOLIN NUDT4 OGDH OGDHL OMG OPA3 OPALIN OPTN OSTF1 OTUB1 OXSR1 P4HB PACS1 PACSIN1 PAFAH1B3 PALM PALM2AKAP2 PCBP1 PCMT1 PCSK1N PDCD6 PDE1B PDHA1 PDHB PDHX PDIA6 PDK2 PDK3 PDPK1 PDXK PFKFB2 PFKL PFN2 PGAM5 PGK1 PHACTR1 PHB1 PICK1 PIN1 PITPNM1 PKM PLCB1 PLCD3 PLCH1 PLD3 PLP1 PLXNA4 PMP2 PMVK PPFIA2 PPFIA3 PPIA PPIB PPOX PPP1CB PPP1CC PPP2CA PPP2R5D PPP3CA PPP3R1 PRDX1 PRDX3 PRKACB PRKAR1A PRKAR2B PRKCB PRMT5 PSAP PSD3 PTGES2 PTK2B PTPRZ1 RAB11FIP5 RAB33B RAB35 RAB3A RAB5C RALA RAP1GAP RASAL1 RASGRF2 RCN2 RHOA RHOB RHOG RIMS1 RIN1 RPH3A RPL12 RPL13A RPL15 RPL17 RPL18 RPL23A RPL26 RPL3 RPL30 RPL38 RPL5 RPL6 RPL7 RPL8 RPL9 RPN1 RPN2 RPS10 RPS13 RPS18 RPS2 RPS23 RPS25 RPS5 RTL8C RUFY2 RUFY3 RYR2 S100B SAR1A SCAI SCN2A SDHA SEC22B SEC31A SEPTIN11 SEPTIN3 SEPTIN5 SEPTIN7 SEPTIN8 SEPTIN9 SET SF3B1 SFXN1 SFXN3 SGSM1 SH3GL2 SH3GL3 SHANK1 SHANK2 SHANK3 SHC3 SLC17A7 SLC1A2 SLC1A3 SLC1A4 SLC25A1 SLC25A11 SLC25A12 SLC25A13 SLC25A22 SLC25A23 SLC25A27 SLC25A3 SLC25A4 SLC25A6 SLC27A1 SLC30A9 SLC3A2 SLC4A1 SLC4A10 SLC4A4 SLC8A2 SMAP1 SMAP2 SNAP91 SNPH SNRNP200 SNRPD3 SNRPN SNTA1 SNX6 SPART SPTBN1 SPTBN2 SPTBN4 SRC SRCIN1 SRI SRP14 SSBP1 STIM1 STK32C STK39 STOML2 STRAP STT3B STX1B SUB1 SV2A SYN1 SYNGR1 SYNJ1 SYNPO SYP TAGLN3 TBK1 TGFBRAP1 THY1 TIMM50 TKT TLN2 TNPO2 TNR TOMM70 TPI1 TPM1 TPM3 TPPP3 TRIM3 TRIM36 TTLL12 TUBB2A TUBB4B TUSC2 UBB UCHL5 UGP2 UNC13A UQCR10 UQCRC2 UQCRFS1 UQCRH UQCRQ USP10 USP11 USP14 USP5 VAC14 VAMP2 VCAN VCPIP1 VDAC1 VPS11 VPS13C VPS13D VPS16 VPS26B VPS35 VPS39 VPS4A WASF1 WDR11 WDR13 WDR47 WNK2 YARS1

Column: tp2016224x5.xls-Sheet1-Unnamed_2
Caption: Click here for additional data file
Genes (135): ABI2 ABR ACAA1 ACAT1 ACSL3 ACTR2 AMPH ANXA5 ANXA7 AP1B1 AP2B1 AP2M1 ARF5 ARF6 ARFGAP1 ATP6V0A1 ATP6V1G2 ATP8A1 C1orf167 C2CD5 CAMK2B CAMK2D CAMK2G CAMKV CAP2 CCT6A CDK5 CDS2 CHCHD3 CMPK1 CNTN1 COMT CTNND2 CYFIP2 DARS1 DCTN2 DDX3X DNM1 DSTN DYNC1H1 EEF1A1 ESYT2 FAM171A1 FARSA FHL1 FLOT2 FLVCR2 GAP43 GJA1 GNAS GRIA2 GRK2 H1-4 H3-3B HEPACAM HK1 HNRNPA3 HNRNPC HNRNPK HNRNPU HPCA HSD17B4 HSPA5 HSPA6 HSPA8 HSPB1 IARS1 IDH2 IMMT INA INPP4A LIN7A LONP1 LRPPRC MAP2 MAPK3 MAPRE2 MAPRE3 MT-CO2 MTCH2 MTHFD1 MYH11 MYL6 MYO5A NAPA NCKIPSD NDUFA9 NDUFS5 NEFL NIPSNAP1 OGDH PFKL PFN2 PHYHIP PIP4K2A PLP1 PRDX1 PRDX2 PRPS1 RAB11FIP5 RAB3A RAB3B RAP1A RASGRF2 RPH3A RPL19 RPL30 RPLP1 RPLP2 S100A6 SAMM50 SEC22B SEPTIN7 SEPTIN9 SHANK3 SLC12A5 SLC1A2 SLC25A11 SLC25A3 SPTBN1 SRP14 SRPRB SSBP1 STK39 SYN1 SYNPO SYT1 TMT1A TUBA4A TUBB8 UNC13A USP5 VAPB VDAC1 VDAC2
